Paper: PMC12876837
Source: Rummagene, which extracts columns of genes from supplementary tables. Genes are given as human symbols even where the study used another organism, and not in the table's order.

Column: 41598_2026_35467_MOESM1_ESM.xlsx-List1-Expression_of_selected_phosphodiesterases_in_endometriosis_samples; 41598_2026_35467_MOESM1_ESM.xlsx-List1-Unnamed_1
Genes (7): PDE3B, PDE2A, PDE1A, PDE1C, PDE5A, PDE3A, PDE1B
